Paper: PMC3170727
Source: Rummagene, which extracts columns of genes from supplementary tables. Genes are given as human symbols even where the study used another organism, and not in the table's order.

Column: v1.xml-Table_2-Locus; v2.xml-Table_2-Locus
Genes (12): ABRAXAS1, ATM, BABAM1, BRCC3, BRIP1, MRE11, PALB2, RAD50, RAD51, RBBP8, TOPBP1, UIMC1

Column: v1.xml-Table_4-Locus; v2.xml-Table_4-Locus
Genes (5): ABRAXAS1, BABAM1, BRCC3, PALB2, UIMC1

Column: v2.xml-Table_6-Unnamed_0
Genes (14): ABRAXAS1, ATM, BABAM1, BABAM2, BARD1, BRCC3, BRIP1, MRE11, PALB2, RAD50, RAD51, RBBP8, TOPBP1, UIMC1
